Paper: PMC10033840
Gene lists read by software from the paper's tables and supplementary files (Rummagene). Names were converted to human gene symbols, whatever the organism studied; row order is not kept.

Column: EVA-16-767.nxml--Unnamed_0
Caption: In Evolutionary Applications 16:1, for the article by Konopiński et al. (**2**)  Genes showing diversity pattern indicative of selectionFLTLR1SIGLEC1TLR10C5AR2SEMA5BTLR8ACKR1CYSLTR2
Genes (9): CYSLTR2, SIGLEC1, TLR10, FLT3LG, C5AR2, SEMA5B, ACKR1, TLR8, TLR1
